Paper: PMC3536619
Source: Rummagene, which extracts columns of genes from supplementary tables. Genes are given as human symbols even where the study used another organism, and not in the table's order.

Column: pcbi.1002860.s006.xls-Sheet1-Unnamed_1
Caption: was up-regulated after influenza virus infection (for a complete list of interactions, see Supplementary **Table S4**)  Comprehensive BET and lung PPI networks connecting viral proteins with cytokine-related second layer proteins on shortest paths between viral proteins and gene products upregulated upon influenza infection.(XLS)  Click here for additional data file
Genes (12): RNF5, SIAH1, STAU1, BHLHE40, PRKRA, RBPMS, AIMP2, MAGED1, NDUFS3, CREB3, CDC42EP4, TRIP6

Column: pcbi.1002860.s006.xls-Sheet1-Unnamed_2
Genes (32): RB1, CDC42, SRC, BCL2L1, STUB1, PJA1, PXN, TOLLIP, EWSR1, TAP1, FLNB, UBE2V1, HDAC1, NEDD9, RPL6, PPP2R1A, UBE2Z, RAC1, IRAK1, UBE2D2, RPS6, JUN, STAT3, HSPB1, UBE2D4, UBE2D3, PTK2, SUMO1, SHC1, MYC, MYD88, UBE2E3
